Paper: PMC4407352
Gene lists read by software from the paper's tables and supplementary files (Rummagene). Names were converted to human gene symbols, whatever the organism studied; row order is not kept.

Column: 12916_2015_329_MOESM1_ESM.docx-2-Additional_Table_2a_Associations_of_genome-wide_significant_AMD_hitsa_with_TSH_and_FT4_levels_look-up_in_TSH-FT4_GWASb
Genes (15): ADAMTS9, APOE, B3GLCT, C3, CETP, CFH, CFI, COL10A1, LIPC, RAD51B, SLC16A8, TGFBR1, TIMP3, TNFRSF10A, VEGFA

Column: 12916_2015_329_MOESM1_ESM.docx-3-Additional_Table_2b_Association_of_genome-wide_significant_TSH_and_FT4a_SNPS_with_late_AMD_look-up_in_AMD_GWASb
Genes (23): AADAT, ABO, CAPNS2, CAPZB, DIO1, FGF7, FOXE1, GLIS3, IGFBP5, INSR, ITPK1, LHX3, LPCAT2, MBIP, NFIA, NR3C2, NRG1, PDE10A, PDE8B, PRDM11, SASH1, SOX9, VEGFA
